Paper: PMC6528224
Gene lists read by software from the paper's tables and supplementary files (Rummagene). Names were converted to human gene symbols, whatever the organism studied; row order is not kept.

Column: 12920_2019_525_MOESM6_ESM.xlsx-signature_tf_predicted_alterati-motif
Caption: alteration probability and the trinucleotide mutational signature as described in Eq. 5 and Eq. **6**  Excel sheet containing the predicted alteration frequencies for all JASPAR motifs for all 30 COSMIC mutational signatures. (xlsx 1977 kb)
Genes (357): ALX3, ATF4, ATF7, BARHL2, BARX1, BATF3, BCL6B, BHLHE22, BHLHE23, BHLHE40, BHLHE41, BSX, CDX1, CDX2, CEBPA, CEBPB, CEBPD, CEBPE, CEBPG, CENPB, CLOCK, CREB1, CREB3, CREB3L1, CTCF, CUX1, CUX2, DBP, DLX6, DMRT3, DUX4, DUXA, E2F1, E2F2, E2F3, E2F4, E2F6, E2F7, E2F8, EBF1, EGR1, EGR2, EGR3, EGR4, EHF, ELF1, ELF3, ELF4, ELF5, ELK1, ELK3, ELK4, EMX1, EMX2, EN1, EN2, EOMES, ERF, ERG, ESR1, ESR2, ESRRB, ESX1, ETS1, ETV1, ETV2, ETV3, ETV4, ETV5, ETV6, EVX1, EVX2, FEV, FIGLA, FLI1, FOS, FOSL1, FOSL2, FOXA1, FOXB1, FOXC1, FOXC2, FOXD1, FOXD2, FOXF2, FOXG1, FOXH1, FOXI1, FOXL1, FOXO3, FOXO4, FOXO6, FOXP1, FOXP2, FOXP3, GATA2, GATA3, GATA5, GBX1, GBX2, GCM1, GCM2, GLI2, GLIS1, GLIS2, GLIS3, GMEB2, GRHL1, GSC, GSC2, GSX1, GSX2, HES5, HES7, HESX1, HEY1, HEY2, HIC2, HINFP, HLF, HLTF, HMBOX1, HNF1A, HNF1B, HNF4G, HOXA10, HOXA13, HOXA2, HOXA5, HOXB13, HOXB2, HOXB3, HOXC10, HOXC11, HOXC12, HOXC13, HOXD11, HOXD12, HOXD13, HSF1, HSF2, HSF4, ID4, INSM1, IRF2, IRF7, IRF8, IRF9, ISL2, ISX, JDP2, JUN, JUNB, JUND, KLF13, KLF14, KLF16, KLF5, LBX1, LBX2, LEF1, LHX2, LHX6, LHX9, LIN54, LMX1A, LMX1B, MAFF, MAFK, MAX, MEF2A, MEF2B, MEF2C, MEF2D, MEIS1, MEIS2, MEIS3, MEOX1, MEOX2, MGA, MIXL1, MLX, MLXIPL, MNT, MNX1, MSC, MSX1, MSX2, MTF1, MYBL1, MYBL2, MYF6, MZF1, NEUROD2, NEUROG2, NFAT5, NFATC1, NFATC2, NFATC3, NFE2, NFIA, NFIC, NFIL3, NFIX, NFKB1, NFKB2, NFYA, NFYB, NHLH1, NKX2-3, NKX2-8, NKX3-2, NKX6-1, NKX6-2, NOTO, NR2C2, NR2F1, NR3C1, NR3C2, NR4A2, NRF1, NRL, OLIG1, OLIG2, OLIG3, ONECUT1, ONECUT2, ONECUT3, OTX1, OTX2, PAX1, PAX3, PAX4, PAX5, PAX7, PAX9, PBX1, PDX1, PHOX2A, PITX3, PKNOX1, PKNOX2, PLAG1, POU1F1, POU2F1, POU2F2, POU3F1, POU3F2, POU3F3, POU3F4, POU4F1, POU4F2, POU4F3, POU5F1B, POU6F1, POU6F2, PRDM1, PROP1, PROX1, PRRX1, RARA, RAX, RAX2, REL, RELA, RFX2, RFX3, RFX4, RFX5, RHOXF1, RORA, RUNX1, RUNX2, RUNX3, RXRB, RXRG, SCRT1, SCRT2, SHOX, SMAD3, SNAI2, SOX10, SOX21, SOX4, SOX8, SOX9, SP1, SP2, SP3, SP4, SP8, SPDEF, SPI1, SPIB, SPIC, SREBF1, SREBF2, SRF, SRY, STAT1, STAT3, TBP, TBR1, TBX1, TBX15, TBX2, TBX20, TBX21, TBX4, TBX5, TBXT, TCF3, TCF4, TCF7L2, TEAD1, TEAD3, TEAD4, TEF, TFAP2A, TFAP2B, TFAP2C, TFAP4, TFCP2, TFE3, TFEB, TFEC, TGIF1, TGIF2, THAP1, TP53, TP63, TP73, UNCX, USF1, USF2, VAX1, VAX2, VENTX, VSX1, VSX2, XBP1, YY1, YY2, ZBED1, ZBTB18, ZBTB33, ZBTB7A, ZBTB7B, ZBTB7C, ZEB1, ZIC1, ZIC3, ZIC4, ZNF143, ZNF354C, ZNF410, ZNF740
